Paper: PMC3077827
Source: Rummagene, which extracts columns of genes from supplementary tables. Genes are given as human symbols even where the study used another organism, and not in the table's order.

Column: bar005.nxml--Species
Genes (5): MTG1, FUT1, AQP1, GFER, WDTC1
